Paper: PMC7473839
Source: Rummagene, which extracts columns of genes from supplementary tables. Genes are given as human symbols even where the study used another organism, and not in the table's order.

Column: 41380_2018_210_MOESM7_ESM.xlsx-exome-data-all-Unnamed_4
Caption: using exome-chip data from an independent sample of 1846 adults with persistent ADHD and 7**5**  Supplementary Table 5
Genes (22): ABCG4 ANO3 ATAD2 BUD13 CDH5 DEPTOR DRC12 DYNLRB2 FREM1 HSD17B3 HSF4 HYOU1 MBTPS1 OSGIN1 PCDH15 PKD1L2 PLCG2 PTPRD TBC1D2 TMEM25 TYRP1 VPS11

Column: 41380_2018_Article_210.nxml--Gene
Caption: significant association of the overall gene-set in both self-contained and competitive tests (Pself-contained = 0.006**3**)  Gene-based association results for the family P2 gene-set using IMpACT exome-chip data of 9365 individuals (1846 ADHD patients and 7519 controls; [22])AAED1ATAD2BUD13ANO3DEPTORTYRP1TBC1D2VPS11PCDH15PTPRDHSD17B3FREM1
Genes (12): ANO3 ATAD2 BUD13 DEPTOR FREM1 HSD17B3 PCDH15 PRXL2C PTPRD TBC1D2 TYRP1 VPS11

Column: 41380_2018_210_MOESM1_ESM.docx-2-Gene_name
Caption: (genotyping) procedures was recently published [22], and a shortened version is included in the **Supplementary Methods**  Supplementary Methods
Genes (25): ABCG4 ANO3 ANP32B ATAD2 BUD13 CDH5 DEPTOR DRC12 DYNLRB2 FREM1 HSD17B3 HSF4 HYOU1 MBTPS1 NXPE1 OSGIN1 PCDH15 PKD1L2 PLCG2 PRXL2C PTPRD TBC1D2 TMEM25 TYRP1 VPS11
